Paper: PMC10709143 (part 1 of 2)
Source: Rummagene, which extracts columns of genes from supplementary tables. Genes are given as human symbols even where the study used another organism, and not in the table's order.

Column: 41556_2023_1271_MOESM8_ESM.xls-Up_in_Control-Target_name
Caption: in the AP1903-treated muscles but not in control muscles (Fig. 7c,d and Supplementary Table **6**)  Differential gene expression used to generate volcano plot in Fig. 7d. Tabs 1–3 show upregulated genes in iCasp9 hPSC SMPC with our without AP1903, P < 0.05
Genes (1723): A2M AARSD1 ABCF2 ABLIM3 ABTB2 ACADM ACADS ACE2 ACOT13 ACTN2 ACTN3 ACTR3 ACTRT2 ACVR1 ADAM11 ADAM19 ADAMTS18 ADAMTS3 ADARB2 ADCYAP1 ADGRE5 ADGRG3 ADGRL2 ADK ADM ADNP ADNP2 ADPRHL1 AEBP1 AFAP1L2 AFTPH AGA AGFG1 AGL AGO2 AIFM2 AK1 AK2 AKAP12 AKAP13 AKAP19 AKAP4 AKAP5 AKAP7 AKIP1 AKT3 ALDH18A1 ALDH2 ALDOA ALKBH2 ALMS1 ALX3 AMELX AMOTL1 ANAPC4 ANKFN1 ANKRD34B ANKS3 ANLN ANO1 ANO10 ANO5 ANXA2 ANXA6 AOX1 AP1S2 AP2A1 APCDD1 APLP2 APOA1 APOH APOL1 APP APPL1 ARAF AREG ARF1 ARG1 ARHGAP5 ARHGEF10 ARL6IP4 ARL6IP5 ARMC5 ARMCX1 ARMH2 ARPC3 ARRDC4 ARSG ASAH2B ASAP1 ASB5 ASXL2 ASXL3 ATAD2 ATF1 ATF4 ATF5 ATG9A ATOSA ATP11C ATP1B3 ATP23 ATP2A2 ATP2B1 ATP5F1B ATP5IF1 ATP5MC3 ATP5MK ATP5PD ATP6V1B2 ATP6V1D ATXN7 AURKB AURKC AVEN AXIN1 AZI2 B4GALT2 BAHD1 BARD1 BAZ1B BBOF1 BBS12 BCAR3 BCAS1 BCAT2 BCL2L10 BCL2L13 BCL9 BCORL1 BCS1L BECN1 BEX2 BHMT2 BIN1 BLCAP BMF BMI1 BMP15 BNC1 BPIFA3 BRAP BRD3 BRD4 BRF2 BRME1 BRMS1 BRPF3 BRWD3 BTBD1 BTBD2 BTD BTF3 BTG4 BTN3A3 BUB1B C10orf90 C11orf24 C12orf43 C12orf56 C12orf57 C14orf119 C16orf46 C16orf54 C17orf107 C19orf18 C19orf47 C19orf84 C1GALT1C1 C1QL2 C1QTNF7 C1S C1orf54 C20orf96 C2orf80 C4orf36 C4orf54 C5orf15 C6orf136 C9orf43 CA3 CA4 CAB39 CAB39L CABCOCO1 CACNA2D1 CACNA2D2 CACNB3 CADM1 CAMLG CAMSAP3 CANX CAP2 CAPN14 CAPN6 CAPNS1 CAPRIN1 CARD8 CARS2 CARTPT CASP8AP2 CASZ1 CAVIN4 CBR1 CBX5 CCDC102A CCDC138 CCDC14 CCDC178 CCDC179 CCDC180 CCDC28A CCDC59 CCDC63 CCDC86 CCDC90B CCDC97 CCHCR1 CCL11 CCL25 CCL26 CCL27 CCL28 CCNA2 CCND2 CCNG2 CCT4 CCT8 CD164L2 CD247 CD34 CD47 CD5 CD55 CD63 CDC14A CDC14B CDC37 CDC42BPA CDC42EP2 CDC42SE1 CDH19 CDH3 CDH7 CDH9 CDHR3 CDK1 CDK11A CDK8 CDKL3 CDO1 CDV3 CEACAM5 CECR2 CELF1 CENPA CENPK CENPU CEP57 CEP57L1 CEP68 CEP83 CEPT1 CFAP157 CFAP221 CFAP97 CFH CFI CFL2 CGNL1 CHAF1A CHCHD10 CHD4 CHD8 CHGB CHMP6 CHPF2 CHRNA1 CHRNB1 CHRNB4 CHRND CHRNG CHST10 CIBAR1 CIP2A CITED1 CKAP2 CKM CKS1B CLCF1 CLDN8 CLEC12A CLEC9A CLIC6 CLIP1 CLIP3 CLIP4 CLN5 CLP1 CLPTM1L CLSPN CLTRN CMTM1 CNIH3 CNN1 CNN2 CNOT12 CNOT3 CNPY1 CNR1 CNTN3 CNTNAP2 COA3 COA8 COCH COG7 COL10A1 COL4A1 COL4A2 COL6A1 COL6A6 COPS5 COQ7 COQ9 COX4I1 COX5A COX6A2 COX6B1 COX8A CPEB4 CPM CRAT CREM CRH CRIM1 CRISP1 CRLF2 CRP CRTAM CRY2 CRYAB CRYGN CSDE1 CSGALNACT1 CSHL1 CSMD2 CSN3 CSNK1G3 CSNK2A2 CSRNP2 CST5 CSTA CT83 CTNNA1 CTSD CTSG CTTNBP2 CUL1 CUTC CUX1 CUX2 CXCL11 CXCL6 CXCL9 CXCR6 CXXC5 CXorf65 CYB5R3 CYP21A2 CYP4X1 CYSLTR1 DAD1 DAG1 DAPL1 DAPP1 DBI DCAF12L1 DCHS2 DCK DCX DDN DDX17 DDX50 DECR1 DEFA1B DEFB116 DENND1B DENND5B DENR DESI2 DET1 DGCR2 DHODH DHRS3 DHRSX DHTKD1 DHX15 DHX33 DHX36 DHX9 DIS3 DIS3L2 DLC1 DLG4 DLG5 DLGAP1 DLGAP4 DLX2 DLX6 DMPK DMRTC1B DNAH14 DNAH5 DNAH7 DNAJB11 DNAJB9 DNAJC30 DNASE1L1 DNLZ DNTT DNTTIP2 DOC2A DOCK10 DOCK5 DOCK6 DPH1 DPPA4 DRC12 DRC5 DRD2 DRP2 DSC2 DSC3 DSG1 DTNB DTX3L DUSP29 DUSP3 DUSP6 DUXB DYNC1H1 DYNC1I1 DYNLRB2 DYNLT3 E2F1 E2F3 E2F4 EAF1 EBF1 ECHS1 EDARADD EDEM2 EDF1 EDIL3 EDN1 EEF1D EEF1G EFCAB6 EFL1 EGF EGR1 EHMT1 EID1 EIF1 EIF2B4 EIF3A EIF3K EIF4E2 EIF4G2 EIF4G3 EIF4H ELAVL4 ELOA ELOF1 EML1 ENAH ENO3 ENTPD2 ENTREP1 ENTREP3 EPB41L4B EPB42 EPDR1 EPM2A EPS8 ERBB4 ERBIN ERCC5 ERCC6L2 EREG ERICH2 ERICH6 ERMAP ERN2 ERVV-1 ESF1 ESRRG EVL EWSR1 EXD2 EXOC2 EXOC4 EXOC6 EXOC7 EZH2 F13A1 FAAP24 FABP3 FABP7 FABP9 FADS3 FADS6 FAM13B FAM13C FAM168A FAM193A FAM204A FAM20C FAM217B FAM227B FAM3A FANCB FANCE FAT4 FBLN1 FBN2 FBXL3 FBXO10 FBXO16 FBXO27 FBXO33 FBXO5 FCF1 FCRL1 FCRL2 FCRL3 FEM1A FERMT1 FGD6 FGF13 FGF17 FGF7 FHIP2B FHL1 FHOD3 FILIP1L FIP1L1 FLI1 FLNC FNBP1 FNBP1L FNBP4 FNDC3B FNDC5 FNIP2 FOSL2 FOXI1 FRZB FSIP2 FXR1 FXR2 FYB1 GABARAPL1 GABBR2 GABPA GABRB2 GABRR1 GABRR3 GADL1 GAK GAL3ST4 GALNT1 GALNT13 GALNT18 GALT GARIN1A GART GATA2 GATC GBA1 GCG GCNA GDAP1L1 GDI2 GDPD3 GET3 GFPT1 GIMAP4 GIMAP8 GKN1 GLIPR2 GLIS2 GLO1 GLT8D2 GMPR GMPS GNAI1 GNAS GNAT1 GOLGA5 GOLGA6A GOLIM4 GOLM1 GOT1L1 GOT2 GPA33 GPATCH2L GPC1 GPD1 GPHRA GPKOW GPR135 GPR151 GPR161 GPR17 GPR19 GPR21 GPR22 GPR61 GPR62 GPR87 GPRC5B GPS1 GPX7 GRAPL GRB2 GREM1 GRHL1 GRIA1 GRIA4 GRK2 GSK3B GSKIP GSTCD GSTO2 GSTT2 GTF2E1 GTF2I GTF3A GULP1 GYS1 GZMB GZMH H1-0 H2AC14 H2BC21 H3C4 HACL1 HACL2 HAO2 HAS2 HAUS6 HAX1 HCK HCRT HDDC2 HDGFL3 HDHD2 HEATR3 HEMGN HEYL HGF HIPK4 HIVEP2 HJV HLA-DQA1 HLA-G HLF HMCN1 HMGA1 HMGB1 HMGN1 HNRNPA1 HNRNPA2B1 HNRNPA3 HNRNPK HNRNPR HOMER2 HOXB13 HPCA HRC HSF2 HSP90AB1 HSPA1A HSPA4L HSPA8 HSPA9 HSPB1 HSPB2 HSPB3 HSPB7 HSPB8 HSPG2 HTR2C HTRA4 HYCC2 ICAM1 ICOSLG IDH2 IDH3A IDH3G IER3IP1 IFI16 IFNAR1 IFT122 IFT80 IGF2 IGFL2 IL17B IL17F IL17RA IL2RB IL3 IL3RA ILF3 INO80C INPP4B INTS13 INTS3 INTS6 IPO4 IPO7 IPPK IQCF3 IQCF5 IRAK1 IRX2 ITGA1 ITGA4 ITGAD ITGAM ITGB1 ITGB1BP2 ITGB4 ITGB8 ITIH2 ITK ITM2B ITPR2 JAKMIP3 JAM2 JMJD4 JMJD6 JMY JPT1 KANSL1 KAZN KCNMB4 KCNQ5 KCNU1 KCTD7 KDR KIAA1958 KIAA2013 KICS2 KIF1B KIF2A KIF5A KLB KLC1 KLF1 KLF5 KLHL12 KLHL23 KLHL40 KLHL9 KLK3 KLRC2 KMO KMT5B KNL1 KPNB1 KRT23 KRT26 KRT73 KRT74 KRTAP19-5 KRTAP27-1 KRTAP4-2 KRTAP5-7 KTN1 LAIR2 LAMB1 LAMB2 LAMC1 LAMP2 LANCL2 LARS1 LAX1 LCA5L LDB3 LDHA LDLRAP1 LDOC1 LENG8 LETMD1 LGALS2 LGI2 LHCGR LHX4 LIAT1 LILRA2 LIPM LMAN1 LMNA LMOD3 LMX1B LNX1 LOXL3 LPAR1 LPCAT4 LRIF1 LRIT1 LRP1B LRP4 LRP6 LRRC38 LRRC3B LRRC75A LRRC8A LRRC8D LRRIQ3 LRRK1 LRRN1 LRTM2 LSM7 LTN1 LY6G5B LYRM2 LYRM9 MACC1 MACIR MACROD1 MACROH2A2 MAD2L2 MAFK MAGEB10 MAML1 MANBAL MANF MAP3K15 MAP3K7 MAP9 MAPK1 MAPK13 MAPKAPK2 MAPRE1 MAPRE3 MATCAP1 MAVS MAX MBIP MBOAT1 MCAM MCCC1 MCM6 MCUB MDGA2 MDH1 MDH2 MED13 MED22 MED31 MED4 MED7 MEDAG MEF2C MEGF10 MEIS1 METTL18 MEX3B MICAL1 MICALL1 MILR1 MINAR2 MINK1 MKI67 MKLN1 MKS1 MLLT11 MMD MMP10 MMP16 MNDA MORF4L2 MORN3 MPHOSPH9 MPP4 MPPED2 MPZ MRGPRX3 MRLN MRM2 MRPL24 MRPL3 MRPL38 MRPL55 MRPS15 MRPS23 MS4A6A MSRA MSTN MTCH2 MTDH MTNAP1 MTR MUC7 MX1 MYADM MYBPC1 MYBPH MYC MYF6 MYH1 MYH11 MYH3 MYH7 MYH8 MYH9 MYL1 MYL11 MYL12A MYL3 MYL4 MYL6B MYL9 MYOCOS MYOG MYOM1 MYOM2 MYORG MYOT MYOZ1 MYPN MYSM1 MYZAP NABP1 NACC2 NAIP NALCN NANOGNB NANS NAP1L1 NAP1L3 NAT10 NCBP1 NCK1 NDEL1 NDN NDRG2 NDST1 NDUFAF8 NDUFB1 NDUFB3 NDUFB6 NDUFS3 NDUFS5 NDUFS6 NDUFV2 NDUFV3 NEB NECAB2 NEDD1 NEDD4 NEDD8 NELL1 NEO1 NEXN NFATC2 NFIX NHLH2 NHP2 NIP7 NKX6-1 NLN NLRP12 NME2 NME5 NNMT NOB1 NOP58 NOTCH2NLA NPAT NPM2 NPNT NPPA NPY NR4A3 NRAP NRDC NRG2 NRXN2 NSMCE2 NSUN3 NT5C1A NT5C3B NT5DC3 NTN4 NUCB1 NUCLEOLIN NUDC NUDT14 NUDT21 NUDT5 NUDT7 NUPR2 NXPH1 OAS1 OAZ1 ODAD2 OGFR OGFRL1 OLFML2A OLFML3 OLIG2 OLR1 OR1Q1 OR2AP1 OR2T12 OR4D6 OR4K1 OR4P4 OR52N5 OR6C70 OSBP OSCAR OTP OTUB1 OTUD5 P2RY12 P4HA2 PABPC4 PACC1 PACRG PACSIN2 PACSIN3 PAFAH1B1 PAK5 PARD6B PARK7 PARN PARP16 PARP3 PAX2 PAX6 PBRM1 PBXIP1 PCBP1 PCDH1 PCDH11X PCMTD1 PCNA PCNX1 PCTP PDCD6 PDE2A PDE4DIP PDE6C PDE6D PDE8A PDGFRA PDHA1 PDIA6 PDLIM1 PDLIM3 PDLIM4 PDS5B PDSS1 PEAK1 PEG10 PEPD PEX10 PEX7 PFKL PFKM PFKP PGA3 PGAP6 PGBD1 PHACTR4 PHGDH PHKA2 PHYHD1 PI4KB PIERCE1 PIGA PIGK PIK3CB PIK3R4 PIM3 PIR PKD2 PKDREJ PKHD1L1 PKN3 PKP4 PLAA PLAT PLCL2 PLD1 PLEKHB2 PLN PLPP3 PLPPR5 PLXNC1 PNN PNPLA8 PNRC2 POLK POLR1A POLR1E POLR2I POMK POMP POU2F3 POU6F2 PPARG PPARGC1A PPBP PPIA PPIF PPM1K PPM1M PPP1CA PPP1CC PPP1R10 PPP1R12B PPP1R1A PPP1R36 PPP1R8 PPP1R9A PPP2CA PPP4C PPP5C PRDM4 PRDX2 PRIM1 PRIMPOL PRKACA PRKAG1 PRKAR1A PRKCZ PRKDC PRORP PROSER2 PRP4K PRR12 PRRC1 PRRC2A PRRC2B PRSS54 PRTG PRXL2A PSIP1 PSKH2 PSMB6 PSMC5 PSMD8 PSTPIP1 PTCD3 PTF1A PTMA PTMS PTOV1 PTP4A2 PTPN13 PTPN21 PTPN23 PTPRH PVR PXDN PYDC2 PYHIN1 QARS1 QKI QRSL1 RAB1A RAB30 RAB37 RAB7A RABAC1 RABGEF1 RABL6 RACK1 RAD21 RAD51AP2 RANBP1 RAP1GAP2 RARB RASA1 RASSF1 RASSF4 RASSF9 RBBP7 RBM47 RBM5 RBMX2 RCAN1 RCOR3 RDH16 RDX REEP1 RFX4 RGL4 RGN RGR RGS16 RGS2 RGS21 RGS7 RGS9 RHBDD1 RHD RHOBTB1 RHOBTB2 RIGI RIIAD1 RIPK3 RMND1 RNASE11 RNASEH1 RND2 RND3 RNF130 RNF149 RNF17 RNF175 RNF212 RNF39 RNF6 ROBO1 RPA2 RPAP3 RPH3A RPL10A RPL17 RPL19 RPL26 RPL27A RPL28 RPL29 RPL34 RPL35 RPL37 RPL37A RPL38 RPL4 RPL5 RPL6 RPRD2 RPS12 RPS13 RPS14 RPS17 RPS23 RPS24 RPS28 RPS3A RPS4X RPS5 RPS6 RPS6KA4 RPS6KA6 RPS8 RPUSD4 RRAGD RRAS2 RSPH3 RSPH4A RSPO1 RTL1 RTL3 RTL8C RTN4 RUFY1 RUSC1 RUVBL1 RWDD4 S100A13 S100A7 SAMD9L SAMTOR SAR1A SATB1 SAXO1 SAXO2 SBDS SBK1 SCAMP1 SCGB3A2 SCN2A SCN4A SCUBE2 SDHA SDHC SEC14L5 SEC23IP SEC63 SELENOW SEMA6A SEMA6C SEMG1 SEPTIN2 SEPTIN7 SEPTIN9 SERBP1 SERPINB6 SERPINE1 SERTM2 SETD5 SETD6 SFMBT1 SGCD SGCE SGK3 SGSM1 SH2D3C SH3BGR SH3PXD2A SHANK1 SHISAL2B SHTN1 SIAH2 SIGLEC1 SIK1 SIRPD SIX4 SKIC8 SLC10A2 SLC11A2 SLC16A7 SLC17A5 SLC20A2 SLC22A1 SLC25A11 SLC25A12 SLC25A16 SLC25A40 SLC30A7 SLC35D1 SLC35E4 SLC37A3 SLC38A2 SLC38A7 SLC39A9 SLC52A2 SLC6A8 SLC6A9 SLC7A1 SLC9C2 SLCO3A1 SLFN12 SLFN12L SLIT3 SLTM SMAD2 SMAD5 SMAD7 SMARCC1 SMARCC2 SMCO1 SMIM10L2B SMIM31 SMPX SMR3B SMURF1 SMYD1 SNAI3 SNAP23 SNAP29 SNCA SND1 SNF8 SNRPA SNRPB2 SNRPD1 SNRPD3 SNRPG SNW1 SNX16 SNX19 SNX27 SNX30 SNX5 SOD1 SORBS1 SOWAHD SOX8 SP7 SPAG1 SPAG16 SPANXA1 SPANXC SPANXN4 SPARCL1 SPATA12 SPATA16 SPEM2 SPIN3 SPINK9 SPMIP3 SPMIP7 SPRED1 SPTAN1 SPTBN1 SPTBN2 SRFBP1 SRGAP1 SRL SRP9 SRPK3 SRSF1 SRSF5 SRY SSX3 ST6GALNAC6 STAB2 STAC3 STAG2 STAT3 STATH STAU2 STEAP2 STK26 STK3 STK33 STMN2 STOX2 STRN3 STX8 STXBP3 STYX STYXL1 SUGP1 SUGP2 SULF2 SUMO4 SUPT5H SURF2 SUSD1 SYBU SYCP2L SYMPK SYN2 SYNDIG1 SYNGR2 SYNJ2 SYNPO SYPL2 SYT10 SYT8 SYTL5 TACR3 TADA1 TAF12 TAF13 TAF1B TAF4 TAFA1 TAGLN2 TALDO1 TANGO2 TAPT1 TARDBP TBC1D1 TBC1D22A TBC1D28 TBC1D4 TBCA TBK1 TCAP TCEA3 TCF7L2 TCHH TDRD6 TEAD4 TEK TENM3 TET2 TET3 TEX44 TEX48 TEX9 TFAP2A TFDP3 TFG TFPI2 THAP4 THOC2 THOP1 THRAP3 THSD7A THSD7B THUMPD2 THY1 TIAL1 TIMM17B TIMM44 TIMP1 TKFC TLE2 TLK2 TLR3 TLR7 TLX2 TM7SF3 TM9SF2 TMC3 TMED6 TMEM109 TMEM11 TMEM132C TMEM140 TMEM14A TMEM167A TMEM178B TMEM183A TMEM218 TMEM25 TMEM267 TMEM37 TMEM51 TMEM63A TMIGD1 TMOD1 TMPRSS11E TMT1A TNFRSF21 TNFRSF9 TNFSF4 TNK2 TNKS2 TNMD TNN TNNC1 TNNC2 TNNT1 TNNT3 TNPO3 TNRC6C TOE1 TOMM40 TOMM6 TOP3A TOP6BL TOPBP1 TOX4 TP53INP2 TPD52L1 TPM1 TPM2 TPM3 TPPP TPR TPRN TRAK1 TRAM1 TRAPPC11 TRAPPC9 TRDN TREH TREML2 TRIM15 TRIM24 TRIM28 TRIM54 TRIM56 TRIO TRIP11 TRIT1 TRMO TRPC4 TSBP1 TSGA10IP TSPAN7 TSPYL2 TSR1 TTC19 TTC23 TTC4 TTC9C TTF1 TTN TTYH2 TUBA1C TUBB1 TUBB2B TUBB6 TXLNB TXLNG TXNDC5 TYW5 UBA1 UBA52 UBE2D1 UBE2V2 UBE2Z UBE3A UBE4B UBIAD1 UBLCP1 UBTFL1 UBXN10 UBXN2A UBXN6 UCP1 UFM1 UFSP2 UGP2 UMAD1 UPF2 UPK1B UQCC1 UQCRC1 USF2 USO1 USP46 USP48 USP6NL USP9X UTP11 UTP3 VASP VAV1 VCP VDAC2 VEGFA VEGFB VGLL1 VLDLR VPS13C VPS37B VPS37C VRK2 VSTM1 VSTM2B VTCN1 WASHC1 WASHC4 WDR12 WDR20 WDR44 WEE2 WIF1 WIZ WNK3 WNK4 WNT10B WNT11 WWTR1 XDH XIRP2 XRCC2 XRCC6 YBX3 YPEL4 YWHAE YWHAG YWHAH ZBTB18 ZBTB32 ZC3H13 ZC3H18 ZC3H4 ZDHHC1 ZDHHC20 ZDHHC6 ZFAND3 ZFAT ZFP69B ZG16B ZIM3 ZMYM2 ZMYM3 ZMYM4 ZNF106 ZNF114 ZNF136 ZNF14 ZNF146 ZNF174 ZNF175 ZNF177 ZNF189 ZNF195 ZNF222 ZNF232 ZNF292 ZNF33A ZNF341 ZNF343 ZNF354A ZNF358 ZNF365 ZNF382 ZNF391 ZNF417 ZNF441 ZNF485 ZNF506 ZNF507 ZNF552 ZNF556 ZNF570 ZNF571 ZNF573 ZNF589 ZNF596 ZNF597 ZNF605 ZNF609 ZNF692 ZNF737 ZNF749 ZNF827 ZNF830 ZNF836 ZNF841 ZNF880 ZNHIT6 ZSCAN32 ZSWIM2 ZZZ3

Column: 41556_2023_1271_MOESM9_ESM.xls-Up_in_PAX7-Target_name
Caption: several upregulated caspase genes in the AP1903-treated muscles but not in control muscles (Fig. **7**)  Differential gene expression used to generate volcano plot in Extended Data Fig. 9. Tabs 1–3 show upregulated genes in PAX7+ hPSC SMPCs compared with PAX7− hPSC SMPCs, P < 0.05. Data exclude myofibres
Genes (903): A2M AAMP ABCC5 ABLIM2 ABTB1 ACHE ACOX3 ACSF2 ACTA1 ACTC1 ACTL7A ACTN2 ACTR1A ADAMTS15 ADO ADPRHL1 AFMID AGPAT1 AHCYL2 AK1 AK3 AKT1S1 ALDOA ALKBH5 ALPL ALX4 AMER3 AMIGO3 AMOTL2 ANAPC16 ANKRD40 ANKRD45 ANO9 ANP32A ANXA2 APBB3 APH1A APOBEC2 AQP5 ARF1 ARFGAP2 ARHGAP23 ARHGDIA ARID5A ASAP1 ASB4 ASCC2 ASIC2 ATF4 ATOH8 ATP1A2 ATP1B4 ATP2A1 ATP2A2 ATP4A ATP5F1B ATP5MC1 ATP5MC2 ATP5MC3 ATP5MF ATP5MG ATP5PO ATP6V0C ATP6V0D1 ATP6V1F ATP9A ATXN2L AURKAIP1 BBS10 BIN1 BLCAP BLK BLOC1S1 BPNT2 BRK1 BSG BYSL C15orf40 C16orf95 C4orf46 C4orf54 CA3 CACNG6 CALM3 CAMK2A CAMSAP1 CAPN1 CAPN6 CAPNS1 CAPZB CARD14 CASQ1 CASQ2 CASTOR2 CCDC106 CCDC124 CCDC187 CCDC28B CCDC39 CCDC43 CCDC51 CCDC8 CCDC86 CCDC89 CCL3 CCND3 CCNG1 CCT3 CD44 CD63 CD81 CD82 CD8B CDC37 CDC42EP1 CDH15 CDH22 CDKN1A CDKN1C CDX1 CEBPZ CELF3 CFAP73 CFL1 CFL2 CHCHD10 CHD4 CHRNB1 CHRNG CIRBP CKM CLCN5 CLCN7 CLDN25 CLDN3 CLEC18C CLEC2A CLN3 CLN6 CLSTN2 CLVS2 CNIH2 CNPPD1 CNR2 CNTN6 COL21A1 COL4A1 COL4A2 COLGALT2 COMMD5 COPRS CORO6 COX6A2 COX6B1 COX7B COX7C COXFA4 CREB3L2 CRIP2 CRX CRY2 CRYAB CRYBG1 CS CSNK1D CSNK1G2 CST3 CTSD CTU2 CYB5R1 CYCS CYRIA CYRIB CYSTM1 DAG1 DAP3 DAPK3 DBN1 DCAF15 DDAH2 DDIT4 DDT DDX1 DDX39B DDX56 DECR2 DEDD DEFB128 DENND2A DENND4B DES DGKZ DHX16 DICER1 DIO3 DKKL1 DLK1 DLL3 DLST DMKN DMPK DNAJB12 DNAJB2 DNAJC10 DNAJC13 DNAJC5 DNPEP DNPH1 DPF2 DTX4 DUSP16 DUX4 DVL3 DYNC2I2 DYNLL2 DYNLRB1 DYSF ECH1 ECI1 EEF1A2 EEF1G EFHD1 EGR3 EHBP1L1 EIF2S3 EIF3C ELL ENDOD1 ENDOV ENGASE ENO1 ENO3 EOMES EPDR1 EPS15 ERP44 ESYT1 EVX1 F13B FAAP20 FABP3 FAM120A FAM193B FAM20B FAM222B FAM228A FAM50A FBXO36 FBXO42 FCGR2B FEN1 FGF9 FGFBP3 FGFR4 FHL1 FHL3 FIBP FITM1 FLNC FLOT2 FLT1 FLYWCH2 FMNL3 FOXK1 FOXRED2 FST FZD8 G3BP2 GABRG2 GAMT GAS1 GAS2 GBP2 GCHFR GHRH GLB1 GLCCI1 GLT6D1 GNAS GNG10 GNG5 GNL3L GOLGA6L7 GOLGA8A GOLGB1 GPAA1 GPC1 GPR39 GPRC5B GPSM2 GRHPR GRINA GRSF1 GSN GSS GTF2H2C GXYLT2 GYS1 H1-3 H1-5 H2AC4 H2BC6 H4C12 H4C15 H4C8 HDGFL2 HEPH HES4 HEXA HFE HGSNAT HIF1A HIF3A HMMR HNRNPA0 HNRNPA1 HNRNPD HNRNPK HNRNPR HOPX HRC HSD17B12 HSP90AA1 HSP90AB1 HSP90B1 HSPA12A HSPA1A HSPA8 HSPA9 HSPB1 HSPB2 HSPB3 HSPB6 HSPB7 HSPB8 HYAL2 HYOU1 ICMT ID3 IDH2 IFFO1 IFIT3 IFITM3 IGF2 IGF2BP3 IGF2R IGFBP5 IL2RG IL32 ING4 INSL3 IP6K2 ITGA7 ITGA9 ITIH5 JAK1 JMJD8 JPH2 JPT1 JPT2 KAT2A KCNA2 KCNK18 KCNK5 KHSRP KIFC2 KIRREL1 KLF2 KLHL24 KLHL40 KLHL41 KPNB1 KRT12 KRT13 KRT81 LAIR1 LAMA2 LAMA5 LARP1 LATS2 LBH LCE2D LDB3 LDHA LENG8 LIME1 LIMS2 LONP1 LRP3 LRRC14 LRRC37B LTAP1 LYPLA2 LZTS1 MACF1 MAFG MAGED2 MAP2K1 MAP7D1 MAPK1 MAPK11 MAPK1IP1L MAPRE3 MB MCF2L2 MCRIP1 MDH1 MDH2 MEF2C METRN METTL17 METTL4 MFN1 MFN2 MICAL1 MID1IP1 MINDY1 MLIP MLLT11 MMUT MOCS1 MOG MORF4L2 MRAS MRFAP1 MRPL12 MRPL37 MRPL41 MRPS10 MRPS11 MRPS12 MRPS2 MSC MSRB2 MT1G MT3 MTSS2 MUSTN1 MXD4 MXRA7 MYB MYBBP1A MYBPC1 MYBPC2 MYBPH MYH2 MYH3 MYH6 MYH7 MYH7B MYH8 MYL1 MYL11 MYL12A MYL2 MYL3 MYL4 MYL6B MYL9 MYMK MYO18A MYOG MYOM1 MYOM2 MYOZ1 MYOZ2 MYPN MYPOP NAF1 NAGK NAT14 NBPF14 NBPF19 NCKAP1 NDRG2 NDUFA11 NDUFA13 NDUFAB1 NDUFAF1 NDUFB8 NDUFB9 NDUFS8 NEB NEFM NELFB NELFE NENF NES NEUROD4 NHLH2 NLRP14 NOC2L NOD1 NOD2 NOTCH3 NPAS4 NPIPB3 NPLOC4 NPM1 NRAP NRBP1 NRIP3 NRSN2 NSFL1C NSUN5 NUCLEOLIN NUMBL NUTF2 NXN OAZ1 OBSL1 OLFML2A OR2F2 OR2L8 OR52E8 OR56A5 OR6T1 OR8U9 OR9G9 OST4 OTOS OXA1L P2RX6 PABPN1 PACSIN3 PADI2 PAICS PAIP2 PALD1 PARM1 PAX7 PCBP1 PCGF1 PCGF2 PDE4DIP PDLIM3 PDLIM4 PEG10 PER1 PFAS PFDN5 PGP PGS1 PHB2 PHC2 PHF6 PIANP PIAS3 PIK3C2G PIK3R2 PKM PKN1 PLAC9 PLAGL1 PLEC PLEKHH3 PMP22 PODN POLR2M POM121C POPDC2 PPDPF PPIA PPIAL4A PPP1R12B PPP3CA PRAMEF17 PRDX2 PRELID1 PREPL PRKAG3 PRKAR1A PRKG1 PROB1 PRPF6 PRPH PRRC2A PRRC2B PRRG3 PRSS23 PSMA2 PSMA5 PSMB1 PSMC4 PSMD1 PSMD2 PSMD3 PSRC1 PTGDS PTK6 PTMA PTMS PTPRCAP PTPRF PUF60 PYGM RAB1B RAB3GAP2 RACK1 RAET1G RAN RANBP2 RAPGEF2 RAPSN RASL10A RASL12 RASSF3 RBFOX1 RBL2 RBM17 RBM4 RBM42 RBP1 RC3H2 RCC1L REEP1 REEP5 REPIN1 REPS1 RETREG1 RFXAP RGMA RGMB RHEBL1 RIN1 RLN3 RNASEH2C RNF166 RNF183 RO60 ROPN1B RPAP1 RPL10A RPL11 RPL12 RPL13 RPL13A RPL15 RPL18A RPL19 RPL22 RPL24 RPL26 RPL27A RPL28 RPL29 RPL32 RPL35 RPL36A RPL37A RPL4 RPL41 RPL6 RPLP0 RPLP1 RPRML RPS11 RPS12 RPS14 RPS15 RPS15A RPS17 RPS19 RPS2 RPS20 RPS23 RPS25 RPS26 RPS27A RPS28 RPS3 RPS5 RPS6KC1 RPS7 RSRC2 RTF1 RTKN RTL1 RTL6 RTL8C RTN2 RTN4 RUVBL2 RXRG RYR1 SACK1H SAMD11 SBK1 SCN4A SCN7A SDC2 SDHA SDHD SEC24C SEPTIN4 SERBP1 SERF2 SERINC2 SETD7 SEZ6L2 SF3A2 SF3B5 SF3B6 SFN SGCG SH3BGR SH3GLB1 SHARPIN SHD SHISA4 SIDT2 SLC25A11 SLC25A19 SLC25A3 SLC25A34 SLC25A36 SLC25A6 SLC26A11 SLC2A4 SLC39A3 SLC44A2 SLC4A3 SLC6A6 SLC75A1 SLC8A2 SLN SLPI SMARCD2 SMARCD3 SMC5 SMIM17 SMIM33 SMPX SMYD1 SNRNP200 SNRNP25 SNRNP70 SNRPB SNX17 SOD1 SOX21 SP7 SP8 SPARCL1 SPATA20 SPATS2L SPEF2 SPIRE1 SPRED2 SPTAN1 SPTB SRL SRP14 SRPK3 SRSF2 SRSF5 ST13 ST8SIA2 STAC3 STARD8 STRIP2 SUGP1 SUPT6H SUPT7L SYCE3 SYNE1 SYNPO2L SYPL2 SYTL2 SYVN1 TAL1 TAMALIN TBC1D10B TBC1D17 TBC1D25 TBCCD1 TBP TCAP TCTA TDRD3 TECPR2 TEP1 TEX10 TEX261 TGOLN2 TIMM23B TK2 TLE3 TLE5 TM9SF4 TMCO2 TMED3 TMEM120B TMEM121B TMEM129 TMEM203 TMEM207 TMEM213 TMEM214 TMEM38A TMEM42 TMEM64 TMSB10 TMUB1 TNIP1 TNNC1 TNNC2 TNNI1 TNNI2 TNNT1 TNNT2 TNNT3 TNS1 TOM1L2 TOMM20 TP53INP2 TPI1 TPK1 TPM1 TPM2 TPM3 TPPP3 TRAPPC6B TRIL TRIM46 TRIM54 TRIM58 TRIM72 TRIR TRNT1 TRPM4 TSG101 TTLL11 TTN TUBA1C TUBB6 TUFM TUT1 TXLNB TXNIP U2AF2 UBA1 UBAC1 UBAC2 UBALD1 UBAP1L UBAP2L UBB UBE2J2 UBE2V1 UBE2Z UCK2 UPF1 UQCC6 UQCRHL URM1 USB1 USP17L11 USP5 VASH2 VIP VMO1 WDR4 WDR83 WDR90 WDTC1 WFDC8 WNT5A WNT5B WRNIP1 WTIP WWTR1 XIRP1 YBX3 YIPF3 YLPM1 ZBED1 ZC2HC1C ZCCHC24 ZDHHC7 ZFY ZMAT2 ZNF106 ZNF140 ZNF253 ZNF335 ZNF384 ZNF451 ZNF512B ZNF550 ZNF559 ZNF578 ZNF580 ZNF587 ZNF626 ZNF655 ZNF689 ZNF703 ZNF747 ZNF776 ZNFX1 ZSWIM8 ZYX

Column: 41556_2023_1271_MOESM9_ESM.xls-Up_in_PAX7--Target_name
Genes (1456): ABHD17B ABRAXAS1 ABRAXAS2 ABTB2 ABTB3 ACACB ACAT1 ACE ACOT12 ACR ACSM3 ACTL7B ACTR3 ACTRT3 ADA ADAM11 ADAM12 ADAM15 ADAM33 ADAM7 ADAM9 ADAMTS20 ADAMTS3 ADAMTS6 ADAP2 ADARB2 ADAT1 ADCY8 ADGRA3 ADGRF5 ADGRG4 ADGRG7 ADGRL2 ADM ADNP2 ADRA2B ADSL AFF1 AFM AFTPH AGA AGPS AGXT2 AHSG AIF1 AIF1L AK4 AKAP12 AKT3 ALDH1A3 ALDH3A2 ALDH3B2 ALG10B ALKAL2 ALKBH2 ALOX5 ALOX5AP AMELX AMELY ANKLE2 ANKRD17 ANKRD34B ANKRD46 ANKRD65 ANKS3 ANLN ANO1 ANO4 ANPEP AP2A1 AP3S1 AP4E1 APCDD1 APOM ARAF ARAP2 ARHGAP21 ARHGEF38 ARIH1 ARK2N ARL11 ARL15 ARL4D ARL5C ARL6IP6 ARMC5 ARMH2 ARRB1 ART3 ASAH2B ASB18 ASTL ASXL2 ATAD3A ATAD5 ATCAY ATG2B ATMIN ATOSB ATP1A3 ATP5MGL ATP6V1C1 ATP6V1D ATXN3 AURKA AURKC AZI2 B3GAT3 B3GNT2 B3GNT4 B3GNT5 BACE2 BAGE5 BANF2 BANK1 BARD1 BBIP1 BCAN BCAR3 BCAS1 BCL2A1 BEND3 BEX4 BIN2 BLMH BNC1 BNIP3 BOC BOLA1 BRI3BP BRME1 BRWD3 BST2 BTBD18 BTN1A1 BTN2A1 BTNL3 BUB1B C11orf42 C11orf58 C12orf56 C14orf119 C14orf39 C16orf54 C16orf78 C17orf58 C18orf54 C19orf18 C19orf84 C1GALT1C1 C1QL2 C1QL3 C1S C1orf232 C1orf54 C1orf56 C2CD4C C2orf15 C3AR1 C5orf15 C5orf52 C7orf33 C8A C8orf89 C9orf43 CABP5 CACHD1 CACNB3 CAMK2G CAMLG CAPN14 CAPS CAPSL CARD11 CASP10 CASP2 CASP8AP2 CATSPERG CAV1 CBL CBLN1 CBS CBX4 CBX5 CC2D2A CCDC122 CCDC138 CCDC191 CCDC54 CCDC68 CCDC77 CCDC90B CCL11 CCL13 CCL17 CCL23 CCL28 CCNH CCP110 CCR3 CCR7 CCS CCSER2 CCZ1 CD200 CD27 CD300H CD5 CD58 CD5L CD96 CDC26 CDC42EP2 CDC50A CDCA2 CDH11 CDH7 CDHR3 CDK19 CDK2 CDO1 CDON CEACAM1 CEACAM5 CELF1 CELSR2 CEMIP2 CENPE CENPK CENPU CEP135 CEP76 CEPT1 CES1 CFAP157 CFAP206 CFAP298 CFAP53 CFAP61 CFAP97 CGNL1 CHAF1A CHAF1B CHD8 CHEK2 CHGB CHI3L1 CHIT1 CHMP5 CHRM3 CHRNA10 CHRNB4 CHUK CIDEB CILP CLDN14 CLDN2 CLDN23 CLDN8 CLIC5 CLIC6 CLIP1 CLIP3 CLOCK CLRN2 CLTA CLTRN CLVS1 CLYBL CMTM1 CNDP1 CNGA3 CNGB3 CNN1 CNPY1 CNPY3 CNR1 CNTRL COA3 COA4 COASY COG2 COG7 COLEC12 COMP COPZ2 COTL1 CPZ CR2 CREB3L1 CRH CRISP1 CRLF2 CRYGA CRYM CRYZL1 CSKMT CSRNP2 CST5 CT47A10 CTDP1 CTDSP2 CTLA4 CTSC CTSG CTSH CTSW CXCL8 CXorf51A CYB5D2 CYP27C1 DACH1 DAW1 DCAF17 DCPS DCUN1D1 DDIAS DDX25 DDX39A DDX4 DEFB115 DEFB124 DEGS1 DENND1B DENR DEPDC1B DGKG DGKK DHDH DHRS3 DHX33 DHX38 DHX9 DIAPH2 DIO1 DIO2 DIRAS2 DIS3L DLD DLEC1 DLX2 DMAC2 DMC1 DMRTC1B DNA2 DNAH17 DNAH7 DNAJB13 DNAJB14 DNAJC22 DNAJC5B DNTT DOCK10 DOCK7 DPEP1 DPPA2 DRD2 DROSHA DSG3 DTWD1 DTX3L DUSP15 DUSP28 DUSP5 DUXB DYNLRB2 DYNLT2 DYNLT3 DYRK1A DZANK1 DZIP1 E2F5 EBF1 ECM2 ECPAS ECT2L EDC4 EDN1 EFHD2 EFNA5 EHMT1 EIF3F EIF3J EIF3K EIF4A2 EIF4E3 EIF5A2 ELFN2 ELOVL2 EMILIN2 EML4 EMP3 EN2 ENTPD4 EP300 EPC1 EPC2 EPHA10 EPS8 EPS8L2 EPSTI1 EQTN ERAP1 ERBB4 ERCC2 ERICH3 ERICH5 ERICH6 ESF1 ESPL1 ESRP2 ESRRG ESX1 ETNPPL EVI2B EVL FA2H FABP9 FAM168A FAM171B FAM186B FAM227B FAM241A FAM24A FAM24B FANK1 FAP FARP2 FAT4 FBN2 FBXL15 FBXO24 FBXO27 FBXO34 FBXW4 FCGR2C FCHO2 FCRL3 FCRL4 FGD1 FGD3 FGF13 FGF7 FKBP4 FNBP1 FNBP1L FOXA1 FOXN1 FOXO1 FPGS FPGT FSD1L FSTL5 FUCA2 FYTTD1 G2E3 GABARAPL1 GABBR1 GABBR2 GABPA GABRB1 GABRB2 GABRG1 GABRR1 GAD1 GADD45B GALC GALNS GALNTL5 GBP5 GCM2 GCSH GDE1 GDPD3 GDPD4 GEM GEMIN2 GET1 GFRAL GIMAP2 GIMAP5 GIMAP8 GIPR GJB2 GK GLB1L GLDN GLRX5 GLS GLYATL1 GMPS GNAQ GNAT1 GNAZ GNRHR GOLGA8F GOLM2 GORASP2 GPKOW GPN1 GPR135 GPR146 GPR158 GPR161 GPR18 GPR19 GPR21 GPR32 GPR34 GPR62 GPR87 GPRC6A GPRIN1 GPSM1 GPT2 GREM1 GRHL3 GRIA1 GRIK1 GRIN1 GTF2E1 GTF3C5 GUCA2A GUCY1A2 GULP1 GZMK H2AB1 H2AC14 H2AC21 HAO1 HAO2 HAS2 HAT1 HDAC7 HDDC2 HDHD2 HECTD3 HECTD4 HELQ HEMGN HEPHL1 HGF HHIP HIC2 HIGD1B HIP1 HJURP HLA-DRB1 HLA-G HMCN1 HNRNPCL2 HOMER2 HOXB13 HOXC4 HOXD13 HOXD3 HPX HRCT1 HRG HS3ST5 HSF2 HTR7 HTRA2 HYAL3 ICAM3 ID2 ID4 IDI2 IFI30 IFITM10 IFNA4 IFNB1 IFNE IFNL4 IFT20 IFT22 IFT25 IFT46 IFT57 IFT70A IFT81 IGFALS IGFBP7 IGSF11 IL13RA1 IL19 IL3 IL33R IL3RA INF2 INPPL1 INSL6 INTS12 INTS4 INVS IPO4 IPO8 IQCK IRX2 ISG20 ISX ITGA1 ITGAL ITIH2 ITPR2 IZUMO1R JAK3 JAKMIP1 JAKMIP2 JCHAIN JDP2 JMY KAT14 KATNAL1 KATNIP KBTBD11 KCNE2 KCNH7 KCNJ5 KCNQ5 KDM3B KDM4B KDM4D KERA KHDRBS3 KIAA1958 KIAA2013 KIF23 KIF25 KIF3C KIF5A KIRREL2 KIZ KLF12 KLF17 KLHL12 KLHL28 KLHL31 KLHL7 KLHL9 KLK3 KLKB1 KNG1 KNL1 KRABD2 KRIT1 KRT17 KRT19 KRT23 KRT75 KRTAP19-5 KRTAP5-6 KTI12 L2HGDH L3HYPDH LACRT LACTBL1 LAMP2 LAMTOR3 LARGE1 LBR LCMT1 LCN9 LETMD1 LHPP LHX5 LIAT1 LILRA3 LIPJ LIPN LMAN1 LMLN LMNTD1 LMO4 LPP LRCH1 LRIG3 LRP1B LRP4 LRRC28 LRRC34 LRRC3B LRRC61 LRRC8D LRTM2 LSM7 LTB LTF LTN1 LY6G6D LY75 LYAR LYPD1 LYRM9 LYZL6 LZTS3 MACIR MACO1 MAGT1 MAN1A1 MAP1B MAP1LC3C MAP2 MAPKAPK2 MAPKAPK5 MAPT MARK4 MAST3 MATK MBD3L2 MBTPS2 MC5R MCM5 MCMDC2 MCTP2 MCUB MDGA2 ME2 MEA1 MECR MED22 MED8 MEGF11 MEIOB MEIS1 METTL1 METTL15 METTL18 METTL21C METTL27 MEX3A MFAP5 MICALL2 MICU3 MIOS MITD1 MKLN1 MLANA MLH1 MLKL MMP19 MMP7 MNDA MORN3 MPV17L MPZL3 MRI1 MRM2 MRO MRPL11 MRPL13 MRPL36 MRPL49 MRPS27 MTA1 MTA2 MTBP MTHFD2 MTIF3 MTNR1A MTX3 MUC12 MUC5B MUC7 MUC8 MXRA5 MYC MYL12B MYLIP MYLK MYO9B MYOC MYT1 MYT1L NALCN NAP1L4 NAT10 NAT9 NCAPH NCF1 NCKAP5 NDST3 NDUFAF8 NDUFV2 NECAB1 NEDD4 NEFH NEK1 NEK2 NEK7 NETO1 NEUROD1 NFATC3 NFATC4 NFXL1 NIPA1 NIPAL2 NLRP12 NLRP9 NMBR NMNAT2 NOTCH4 NOX4 NPAS2 NPFF NPHS1 NPM2 NPPA NPTX2 NPY4R NPY5R NQO2 NR1I2 NR2C2AP NR3C1 NRDC NRN1 NRXN2 NSA2 NSUN3 NT5C3B NUB1 NUDT13 NUP54 NUP98 NXPE1 NXPH1 NXT1 NXT2 ODAD2 OFD1 OLFM3 OLIG1 OLIG2 OLR1 OMG OOSP4B OPRM1 OR10A6 OR10G2 OR10H2 OR13J1 OR1A1 OR1J2 OR2AG1 OR2G6 OR2W3 OR4A15 OR4D1 OR4D6 OR4K1 OR52A5 OR52E4 OR6M1 OR8A1 OR8G1 OR8K3 OR8S1 OSR2 OTX1 P2RX2 P4HA2 P4HTM PAAF1 PADI6 PAFAH1B2 PAGE2B PAK1IP1 PAK3 PAPOLG PAPSS2 PAQR7 PAQR9 PARP15 PAX2 PBX3 PCARE PCDH1 PCDH20 PCLO PDCD1LG2 PDCD6 PDCL2 PDE1A PDE2A PDE5A PDE6A PDE6C PDE6D PDGFRA PDHA2 PDHX PDIA6 PDS5B PDZD2 PDZD7 PEAK1 PECAM1 PEDS1 PELI3 PELO PEPD PFDN6 PFKFB3 PFKFB4 PGA3 PGBD5 PHACTR1 PHF12 PHF20L1 PHKA2 PIGK PIGY PIK3CG PILRA PILRB PIP PITX1 PIWIL1 PJVK PKD2 PKDREJ PKHD1L1 PKMYT1 PLAAT4 PLCXD2 PLEKHA3 PLEKHD1 PLEKHM3 PLK1 PLOD1 PLPP3 PLXNC1 PM20D2 POLA2 POLE2 POLR1B POLR3A POMK POSTN POU2F3 POU6F1 POU6F2 PP2D1 PPA1 PPARGC1A PPFIA2 PPFIBP1 PPIL3 PPIL4 PPP1R1A PPP1R1C PPP1R2C PPP1R7 PPP2CB PPP2R1B PPP5C PRAG1 PRDM1 PRDM6 PRH2 PRKAR2B PRKCA PRKCB PRKCD PRKCG PRKCQ PRKD3 PROC PRORP PROS1 PRPF38A PRPF38B PRPF39 PRR23B PRR27 PRSS2 PRSS3 PRSS54 PRSS55 PSG5 PSG7 PSKH2 PSMD14 PSME3IP1 PSMG2 PTGES3 PTGR2 PTH PTN PTPN13 PTPN22 PTPRA PTX3 PUM3 PUS3 PWP1 RAB30 RABGEF1 RAD17 RAD21L1 RALB RARB RASAL3 RASEF RASGRF2 RASL11A RASL11B RB1CC1 RBM12B RBM34 RBM47 RBM5 RBP4 RDH16 REG1A RERGL RETREG3 RFX4 RGR RGS16 RGS7 RGS8 RGS9 RHAG RHBDD1 RHD RHOBTB1 RHOF RIGI RIOX2 RIPK3 RMDN3 RMI1 RNASE11 RND1 RND2 RNF148 RNF149 RNF17 RNF170 RNF19A RNF212B RNF216 RNF24 RNFT1 RNMT ROBO2 RPA2 RPGR RPL7L1 RPRD2 RSPO1 RSRP1 RTL3 RTL5 RTP4 RXFP2 S100A1 S1PR5 SAFB2 SAGE1 SAMD7 SAMD9L SANBR SAP30 SAR1A SATB1 SCAMP1 SCARF2 SCG2 SCG5 SCGB3A2 SCML2 SCNN1A SCO1 SCUBE2 SCYL3 SEC22A SEC23IP SEL1L SELENOO SEMG1 SENP6 SEPTIN8 SERGEF SERPINA7 SERPINB11 SERPINB6 SERPINE3 SETMAR SETX SFRP4 SGK3 SGSM1 SH2D3C SH3BP1 SH3GL2 SH3GL3 SH3RF2 SH3RF3 SH3TC1 SHISAL2B SHLD2 SI SIGLEC1 SIM2 SIRT2 SKOR1 SLAMF8 SLC11A2 SLC12A1 SLC14A2 SLC16A7 SLC16A8 SLC17A5 SLC22A1 SLC25A27 SLC25A32 SLC26A5 SLC2A7 SLC30A4 SLC35D1 SLC35F3 SLC38A11 SLC6A19 SLC9A2 SLC9B1 SLCO6A1 SLFN12 SLU7 SMAD2 SMAD7 SMARCE1 SMCO1 SMG1 SMIM10L2B SMIM18 SMIM31 SMLR1 SMYD5 SNAP23 SNAPC2 SNCA SNCB SND1 SNF8 SNRNP48 SNRPD3 SNW1 SNX22 SNX5 SOFU1 SORL1 SOS1 SOWAHD SP2 SPACA5 SPAG1 SPAM1 SPANXA1 SPANXA2 SPANXN4 SPATA12 SPATA17 SPATA31E1 SPATA45 SPC24 SPC25 SPEF1 SPEN SPIN3 SPIN4 SPINK8 SPINT1 SPMAP2L SPMIP4 SPMIP7 SPOP SPRR2A SPRR2B SPRR3 SRD5A3 SREBF1 SRGAP3 SRSF4 SRY SSC4D SST SSX2IP SSX3 ST8SIA3 STAG2 STAT3 STAT4 STEAP2 STEAP4 STK26 STK33 STMN3 STOML2 STX2 STX7 STX8 STXBP4 SUB1 SULF2 SULT1C3 SUMF2 SUMO4 SURF2 SUSD2 SVEP1 SYBU SYCP2L SYNDIG1 SYNDIG1L SYNPO SYT8 TADA1 TAOK3 TAS1R1 TAS2R10 TAS2R40 TAS2R42 TAS2R60 TBATA TBC1D12 TBC1D22A TBC1D22B TBC1D28 TBK1 TBX5 TCFL5 TCHH TCP11L2 TDG TEDDM1 TEK TERF2IP TES TEX19 TFG TFIP11 TFPI TFPI2 TGFB1I1 TGFB2 TGFBR2 TGM5 THOC1 THOC2 THRA TIGD4 TIMCC TIMM21 TIMM44 TIPE2 TIPE3 TJP3 TKTL2 TLE6 TLR3 TLR6 TM2D3 TM4SF19 TM4SF20 TM6SF1 TM7SF3 TM9SF1 TMA16 TMED6 TMEM100 TMEM11 TMEM117 TMEM119 TMEM132C TMEM140 TMEM185B TMEM186 TMEM268 TMEM45A TMEM50A TMEM63A TMEM67 TMEM70 TMEM71 TMIGD1 TMOD2 TMSB15A TNC TNFRSF10B TNFSF13B TNFSF8 TNN TOMM40 TP53 TPPP2 TPRN TPST1 TRH TRIM17 TRIM59 TRIM67 TRIM7 TRIP11 TRMT10A TRMT13 TRPA1 TRPC4 TRRAP TSGA10IP TSGA13 TSHZ3 TSNAX TSPAN15 TSPOAP1 TSPY1 TSPYL4 TSSK2 TSTD1 TSTD3P TTC39A TTC8 TTF1 TTLL9 TTYH1 TUBB4A TUSC2 TWSG1 TXLNG TXN2 TXNDC11 TXNDC5 TXNDC8 UBA2 UBE2A UBE2D1 UBE2T UBE4B UBQLN3 UBTD2 UBTFL1 UCMA UFD1 UFSP1 ULBP1 UPK1B USP15 USP6NL USP9X UTP25 UTP3 UTS2 VASP VAT1L VAV1 VAV3 VCX VIRMA VLDLR VPREB1 VPS33B VRK2 VSTM1 VSTM2A VSTM2B VTCN1 WASF3 WDR5 WDR74 WDR77 WDR93 WEE2 WFDC11 WIF1 WLS WNK3 WNT10B WNT16 WNT3A WWC2 XPO6 XRCC2 XRCC4 XRRA1 XYLT1 YAE1 YEATS2 YES1 YJU2 YOD1 YPEL4 YWHAH ZAR1L ZBBX ZBTB24 ZBTB34 ZC2HC1B ZC3H13 ZC3H18 ZDBF2 ZDHHC1 ZDHHC20 ZDHHC23 ZFP37 ZFYVE26 ZKSCAN2 ZKSCAN5 ZMYM4 ZNF114 ZNF12 ZNF121 ZNF143 ZNF18 ZNF195 ZNF212 ZNF217 ZNF23 ZNF236 ZNF280D ZNF331 ZNF341 ZNF385C ZNF416 ZNF425 ZNF431 ZNF441 ZNF462 ZNF484 ZNF485 ZNF488 ZNF490 ZNF491 ZNF501 ZNF507 ZNF569 ZNF571 ZNF573 ZNF577 ZNF585A ZNF589 ZNF597 ZNF609 ZNF654 ZNF678 ZNF737 ZNF770 ZNF791 ZNF793 ZRSR2 ZSCAN29 ZSCAN32 ZSWIM2 ZWILCH ZXDC
